Paper: PMC9339969
Source: Rummagene, which extracts columns of genes from supplementary tables. Genes are given as human symbols even where the study used another organism, and not in the table's order.

Column: Table_1.XLSX-Sheet1-Up-regulated_DEGs
Caption: control samples, comprising 415 upregulated DEGs and 581 downregulated DEGs in the MD group (**Supplementary Table 1**)  Click here for additional data file
Genes (405): ABHD17B, ACAP2, ACP3, ACSL1, ACTN1, ACTR2, ACTR3, AGTPBP1, AHNAK, ANAPC16, ANKRD44, ANP32A, ANP32B, AP1S2, AP3S1, ARCN1, ARFGAP3, ARGLU1, ARHGAP15, ARPC1B, ASNSD1, ATM, ATP5F1A, BCAS2, BLOC1S2, BLOC1S6, BNIP2, BRAP, BRK1, BZW1, C1orf21, C21orf91, CAB39, CALM1, CALM2, CAPRIN1, CAPZA2, CASP3, CBFB, CBX3, CBX4, CCDC112, CCDC186, CCDC7, CCDC82, CCDC90B, CCT5, CCZ1, CCZ1B, CDC42, CDC42SE2, CDC50A, CDC5L, CDK2AP1, CEP19, CEP78, CERKL, CHMP4B, CHTF8, CLU, CMTM6, CNEP1R1, COMMD8, COPS2, COPS4, CRNKL1, CSDE1, CSNK1A1, CTNNA1, CUL3, CWF19L2, CYCS, CYP51A1, CYRIB, DAAM1, DBF4, DDX3X, DDX46, DEK, DIPK2A, DIS3, DKC1, DNAJB6, DNAJB9, DNAJC25-GNG10, DNAJC3, DNAJC7, DNTTIP1, DPY19L1, DR1, DSC2, DSTN, EAPP, EBAG9, EDF1, EGLN1, EID1, EIF2A, EIF3A, EIF3J, EIF4G2, EMB, ENKUR, EPM2AIP1, ERICH1, ERLIN1, ERO1A, ETFRF1, ETS1, F13A1, FAM204A, FAR1, FGL2, FKBP3, FMC1-LUC7L2, FNTA, FYTTD1, G3BP2, GABARAPL2, GALNT1, GAPT, GCA, GMCL1, GMFB, GMPS, GNAI3, GNG10, GNPTAB, GPR82, GRAMD1C, GSPT1, H2AZ2, HAPSTR1, HCLS1, HIBCH, HIF1A, HIPK3, HMGB1, HNRNPA0, HNRNPA2B1, HNRNPA3, HNRNPAB, HNRNPH2, HNRNPLL, HNRNPM, HNRNPU, HSD17B11, HSDL2, HSPA13, HSPA14, HSPA4, IDH1, IFNAR1, IFNGR1, IFRD1, IL7, IMPA1, INKA2, INTS13, IPO7, IQGAP2, IRF2BPL, IRS2, ITGB1, JAK2, KIF5B, KLHL15, KLHL2, KLRC2, KLRC4-KLRK1, KLRD1, KMT5B, KRR1, KRT23, KYNU, LACTB, LARP7, LCP1, LMNB1, LNPEP, LRRC58, LSM14A, MAP2K4, MAP3K7CL, MAPK14, MAT2A, MAT2B, MATR3, MBD2, MEF2A, METRNL, MFSD1, MIS18BP1, MOB1A, MORF4L1, MOSPD2, MRFAP1L1, MTERF1, MTFR1, MTREX, MTRF1L, MTURN, MUC12, MXD1, MYLIP, MYO6, MYO9B, NACA2, NAE1, NAP1L1, NAP1L4, NBN, NCBP2, NCK1, NDUFB5, NR1D2, NSF, NSMAF, NSUN7, NT5C3A, NUCB1, OAT, ODC1, ODF2L, OPTN, OSBPL8, OSGIN2, OSTF1, OTUD4, P4HB, PACSIN2, PAIP2, PAPOLA, PARK7, PARP8, PARVB, PCM1, PCNA, PDAP1, PGD, PGRMC2, PHAX, PHF3, PIK3R1, PKM, PLBD1, PPBP, PPID, PPIL4, PPP1CC, PPP1R9B, PPP2CA, PPP2R5C, PPP2R5E, PPP4R1, PPP4R3A, PPT1, PRDX3, PRKAR1A, PRKAR2B, PRKCD, PSMB5, PSMC6, PSMD11, PTP4A1, PTPN12, PTPRE, QNG1, RAB10, RAB1A, RAB27A, RAB33B, RAB4A, RAB5A, RAB8B, RAB9A, RAD50, RAF1, RALB, RAMAC, RAP1A, RB1CC1, RBBP4, RBM39, RBMS1, RCC2, RCHY1, RESF1, RFC1, RFXAP, RGS10, RGS18, RHOBTB1, RIT1, RLIM, RNF125, RNF149, RNF6, ROCK1, RPLP1, RPS6KA1, RRAGC, RUFY1, SBDS, SBNO1, SCAF11, SEC11A, SEC63, SELENOF, SEPTIN7, SERBP1, SERPINB1, SERPINB6, SESN1, SF3B6, SFPQ, SH3BP5, SH3GLB1, SLC30A9, SLMAP, SLTM, SLU7, SMARCA5, SMC4, SNRPE, SNX3, SNX6, SOD2, SPAST, SPATA1, SPCS2, SPCS3, SREK1IP1, SRGN, STAG1, STK17A, STK38L, STK4, STXBP3, SUMO3, SUZ12, SYCP3, SYF2, SYNCRIP, TANK, TAOK3, TARS3, TASOR, TATDN1, TBC1D15, TBCA, TBK1, TCP1, TDP2, TLR8, TM9SF3, TMCC3, TMED2, TMEM154, TMEM167A, TMOD3, TMX4, TNFAIP3, TNFSF14, TOP2B, TPM4, TPR, TSNAX, TXNDC9, U2AF1, UBE2B, UBE2D1, UBE2K, UBE2V2, UBL3, UBR2, UCHL5, USP34, USP48, VASP, VCP, VDAC3, VHL, VMP1, VNN1, VPS26A, VPS35, VRK2, WASHC5, WWP1, XRCC6, YEATS4, YPEL5, YTHDC1, YWHAZ, ZC3H15, ZDHHC20, ZEB2, ZMAT2, ZMPSTE24, ZNF106, ZNF143, ZNF394, ZNF644, ZNF780A

Column: Table_1.XLSX-Sheet1-Down-regulated_DEGs
Caption: control samples, comprising 415 upregulated DEGs and 581 downregulated DEGs in the MD group (**Supplementary Table 1**)  Click here for additional data file
Genes (559): AAAS, AATF, ABCA7, ABHD17A, ABLIM1, AFF1, AGAP5, AGAP6, AGPAT1, AGTRAP, ALAD, ALG3, ALKBH6, ALOX5AP, ANXA2R, APOBEC3C, AQP3, ARAF, ARHGAP9, ARHGEF1, ARL2, ART1, ATF2, ATF6B, ATOSB, ATP2A3, ATP5F1D, ATP5MC1, ATP5MC2, ATP5MF, ATP6V0A1, ATP6V0B, ATP6V0C, ATP6V0E1, ATP6V1F, ATRAID, ATXN2, ATXN2L, ATXN7, ATXN7L1, BABAM2, BACH2, BANF1, BBS4, BCL3, BCL6, BCL9, BCL9L, BCLAF1, BLCAP, BLOC1S3, BPTF, BRD2, BTN2A2, C11orf68, C11orf98, C19orf53, C1orf162, C5AR1, C5orf63, C6orf136, CAMTA2, CAPN3, CCDC6, CCDC93, CCL4L2, CCNJL, CCR7, CD27, CD28, CD300LF, CD37, CD40, CD5, CD52, CD6, CD68, CD79A, CDA, CDIPT, CDK2AP2, CDK5RAP2, CEACAM1, CEACAM5, CENATAC, CFL1, CHAMP1, CHCHD10, CHCHD2, CHI3L1, CIDEB, CIITA, CISH, CLIC3, CLINT1, CLN6, CMTM1, CMTM7, COASY, COG1, COG7, COPE, CORO1A, COX6A1, COX6B1, COX8A, CPNE2, CPNE5, CPNE8, CPSF7, CREB3L2, CREB5, CRTC2, CSF3R, CST3, CTC1, CTNND2, CTSD, CUTA, CXCR5, CXorf65, DAD1, DAZAP2, DCAF5, DCTN3, DEDD, DENND2D, DET1, DGAT1, DNAAF9, DNAJC4, DPAGT1, DYNLRB1, ECH1, EEIG1, EIF4EBP2, EIF4ENIF1, EIF4G1, EIF4G3, ELANE, ELOVL1, EMP3, EMSY, ENTPD4, EP400, EPHB1, ERGIC1, ETV6, EWSR1, EXOC7, F8A2, F8A3, FAM168B, FAM193B, FAM53C, FBRS, FBXL14, FCER1G, FCER2, FCHSD2, FCMR, FHIP1B, FHL3, FIP1L1, FLOT2, FLT3LG, FMN1, FNBP4, FNDC3B, FOXJ2, FOXJ3, FOXP1, FUBP3, FXYD5, FXYD7, GAB1, GABARAP, GALNT16, GATA3, GATAD1, GBA1, GLB1, GLI4, GLMP, GNLY, GPN2, GRN, GSTP1, GTF3C2, H2BC12, H2BC14, H4C5, HCAR3, HCST, HDAC7, HDHD3, HERPUD2, HIGD2A, HIPK1, HLA-DMA, HLA-DMB, HLA-DOA, HLA-DPA1, HLA-DPB1, HLA-DQA1, HLA-DQB1, HLA-DRB1, HSPB1, HUWE1, ID3, IER2, IFITM1, IFITM2, IFITM3, IFNA14, IGLL5, IL15RA, IL18BP, IL32, INO80D, INPP5D, INTS15, INTS9, IRF9, ITFG2, ITGA5, ITGAX, JMJD8, KCTD21, KDELR2, KLF2, KMT2B, KRTAP2-1, KRTCAP2, KXD1, LAPTM4A, LAT, LCE2B, LCN2, LDB1, LGALS9, LGALS9B, LGALS9C, LILRB2, LIN37, LINC02210-CRHR1, LIX1, LPAR1, LPAR5, LPCAT2, LPP, LPXN, LRP10, LRRC25, LRRC8C, LST1, LTO1, LY6E, LY6G5C, LY9, LYPLA2, MAL, MAML2, MAN2A2, MAPK1IP1L, MAPK3, MARCHF8, MARF1, MAVS, MBOAT7, MED25, MFAP3, MGRN1, MIA3, MLXIP, MOV10, MPDU1, MPV17, MRPL37, MSH5, MT-CO2, MT1A, MT1B, MT1F, MT1G, MT1H, MT1M, MT1X, MT2A, MTCH2, MTSS1, MTX1, MVP, MYADM, MYCBP2, N4BP1, NAA60, NADSYN1, NAGK, NCF4, NCR3, NDUFA3, NDUFAF3, NDUFS8, NEURL3, NFIA, NHERF1, NINJ2, NOL4L, NOP10, NPC2, NPIPA7, NPIPA8, NPIPB11, NPIPB15, NPIPB8, NPIPB9, NR1D1, NRM, NUP214, OR2AK2, OR52K1, OST4, PATL1, PAX5, PCED1B, PCIF1, PDCD2L, PDPR, PEMT, PFN1, PHB1, PHC1, PHC3, PHF20L1, PI3, PIAS3, PIGS, PIGT, PIGU, PILRA, PILRB, PIM2, PISD, PLEKHG4B, PLP2, PLPPR2, PLSCR3, PLXDC1, PNPLA6, PNRC1, POGZ, POLD4, POLR2L, POU2AF1, POU2F1, POU2F2, POU6F1, PPDPF, PPIB, PPIL2, PPP1CA, PPP1R18, PPP1R35, PPP1R3E, PPT2, PRELID1, PRR11, PRR14, PRR14L, PRR4, PRRC2A, PSENEN, PSMB3, PSMC4, PSME2, PSMF1, PTGER4, PVRIG, PXMP4, R3HDM1, R3HDM2, RAB39B, RAB4B, RAC2, RAD9A, RARA, RASGRP4, RBM26, RBM33, REC8, RELA, REXO1, RGL2, RHBDD2, RHOBTB2, RHOC, RHOG, RIPK3, RNASEK, RNF123, RNF26, RNF38, RPL18, RPL18A, RPL28, RPL37A, RPLP2, RPS15, RPS26, RPS28, RPS4X, RPS6KA1, RTF1, RTL8A, RTL8C, RUNX1, RUNX2, S100A11, SAP130, SBNO2, SCAMP2, SCIMP, SEC16A, SEMA4A, SENP3, SEPTIN1, SERINC3, SERTAD2, SF3B4, SFSWAP, SH2D3C, SH3BGRL3, SHISA5, SHMT2, SIGLEC9, SIRPG, SIT1, SLAIN2, SLAMF6, SLC12A9, SLC25A44, SLC29A3, SLC35A4, SLC35H1, SLC39A4, SLC45A4, SLC61A1, SLC68A1, SLC6A8, SMAD3, SMAGP, SMN1, SP110, SP2, SPPL3, SPRYD4, SRM, ST6GALNAC1, STIM2, STK11IP, STRADA, STT3A, SYNGAP1, TAB3, TAF10, TAF8, TAPBP, TAPBPL, TCF20, TCF4, TCF7, TCL1A, TCL1B, TEAD2, TECR, TESK1, TESPA1, THEM5, TIMM10, TIMM50, TIMP1, TLE3, TMEM106A, TMEM109, TMEM120A, TMEM127, TMEM131, TMEM138, TMEM164, TMEM184B, TMEM214, TMEM230, TMEM234, TMEM248, TMEM258, TMEM39B, TMEM86B, TMEM88, TMX2, TNF, TNFRSF1A, TNPO2, TNRC6A, TOB1, TPCN1, TRAPPC1, TRIM21, TRIM39-RPP21, TRIM8, TSPAN18, TTC9C, TUBA1A, TUBA1B, TUBA1C, TUBB, TYROBP, UBALD1, UBALD2, UBE2A, UBIAD1, UBL7, UBR4, UNC119, URGCP, USP17L15, USP21, VAC14, VAMP2, VKORC1, VOPP1, VPREB3, VPS11, VPS28, VPS52, VPS8, VRK3, WASHC1, WBP2, XCL1, XCL2, YIF1A, YIPF3, ZBTB20, ZBTB35, ZDHHC18, ZFP36, ZFP36L1, ZFP36L2, ZMIZ1, ZNF160, ZNF384, ZNF398, ZNF414, ZNF672, ZNF683, ZNRD2, ZSWIM1, ZYX
